Paper: PMC8816926
Source: Rummagene, which extracts columns of genes from supplementary tables. Genes are given as human symbols even where the study used another organism, and not in the table's order.

Column: 41467_2022_28318_MOESM7_ESM.xlsx-Tabelle3_2-Gene
Caption: Very recently, a second subject with the same heterozygous, de novo variant (c.926C>G:p.S**3**)  Supplementary Dataset 3
Genes (14): SOST, ANKH, LRP5, TNFRSF11A, LEMD3, TGFB1, IFITM5, SP7, TNFRSF11B, MAP2K1, AMER1, LRP4, SFRP4, GJA1
